Paper: PMC11025791
Source: Rummagene, which extracts columns of genes from supplementary tables. Genes are given as human symbols even where the study used another organism, and not in the table's order.

Column: pone.0298747.s003.xlsx-ExAC_deleterious_SNPs-Gene_refGene
Genes (21): JAK2, TAF1L, DAPK3, EPHB4, RPS6KB2, GUCY2D, TTN, YES1, FGFR3, RIOK1, MOB3A, ERN2, INSR, DYRK4, FLT4, TSSK2, MARK4, AXL, NTRK1, TRIO, MAST2

Column: pone.0298747.s007.docx-0-Submitted_entities_found
Genes (16): FGFR3, MARK4, PLK2, TTN, INSR, RIOK1, RPS6KB2, TRIO, JAK2, DAPK3, YES1, AXL, GUCY2D, NTRK1, TAF1L, EPHB4
